Paper: PMC6203380 (part 2 of 4)
Source: Rummagene, which extracts columns of genes from supplementary tables. Genes are given as human symbols even where the study used another organism, and not in the table's order.

Column: pgen.1007688.s009.xls-ALL_LINES_SCREENED-Unnamed_10
Genes (2312): AAAS, AADAT, AAMP, AARS1, AARSD1, AASDH, AASDHPPT, AATF, ABAT, ABCB10, ABCB6, ABCB7, ABCB8, ABCC10, ABCC4, ABCE1, ABCF1, ABCF3, ABHD12, ABRA, ABT1, ACAA2, ACACB, ACADS, ACADVL, ACAT1, ACBD3, ACBD5, ACER2, ACIN1, ACLY, ACO1, ACO2, ACOT13, ACOX1, ACOX3, ACP1, ACSF3, ACTR10, ACTR2, ACTR5, ACY1, ACYP1, ACYP2, ADAM17, ADAMTS20, ADAT1, ADAT2, ADCK1, ADCK5, ADCY1, ADCY3, ADHFE1, ADI1, ADK, ADO, ADPGK, ADRA1D, ADRM1, ADSL, AFG1L, AFMID, AGA, AGGF1, AGK, AGL, AGPS, AHCY, AIFM1, AIFM3, AIG1, AIMP2, AK2, AKAP1, AKAP10, ALDH18A1, ALDH4A1, ALDH5A1, ALDH6A1, ALDH7A1, ALG11, ALG12, ALG14, ALG6, ALG8, ALG9, ALKBH4, AMDHD2, AMN, AMT, ANAPC1, ANAPC10, ANAPC2, ANAPC7, ANKMY2, ANKRD13C, ANKRD49, ANKRD54, ANKS1A, ANKS3, ANLN, ANXA7, AP1M1, AP2M1, AP2S1, AP3D1, APEX1, APLF, APRT, ARC, ARF1, ARF6, ARFGAP1, ARFGEF2, ARFIP2, ARFRP1, ARHGAP19, ARHGEF17, ARID2, ARIH1, ARL1, ARL2, ARL6, ARL6IP1, ARL6IP4, ARMC5, ARMC6, ARMC7, ARPC2, ARPC3, ARV1, ARX, ASAH2, ASCC1, ASCC2, ASIC4, ASL, ASPG, ASPM, ASPSCR1, ASRGL1, ASTE1, ATAD1, ATAD3A, ATE1, ATF6B, ATG12, ATG16L1, ATG3, ATG7, ATG9B, ATIC, ATM, ATOH7, ATOH8, ATOX1, ATP2C1, ATP5F1A, ATP5F1B, ATP5F1C, ATP5IF1, ATP5MF, ATP5PB, ATP5PF, ATP6V0B, ATP6V0C, ATP6V0D1, ATP6V1A, ATP6V1B2, ATP6V1C1, ATPAF1, ATPSCKMT, ATR, ATXN1, ATXN10, AUH, B3GALT6, B3GLCT, B4GALT7, B9D1, B9D2, BAG2, BAG3, BAG6, BAP1, BBOX1, BBS1, BBS4, BBS9, BBX, BCAS2, BCCIP, BCDIN3D, BCKDHA, BCS1L, BECN1, BICC1, BICDL1, BIRC5, BLM, BLOC1S6, BLVRB, BMPER, BMPR2, BMS1, BOLA1, BOLL, BOP1, BORCS5, BPHL, BRAP, BRD4, BRD7, BRD8, BRF1, BRI3, BRIX1, BSCL2, BTAF1, BTBD9, BUB1, BUB3, BUD23, BYSL, C12orf57, C1D, C1GALT1, CACHD1, CACNA2D3, CACYBP, CALM2, CALR, CAMTA2, CAPN15, CARM1, CARS1, CASC3, CASD1, CASK, CAT, CBS, CCDC12, CCDC124, CCDC22, CCDC25, CCDC39, CCDC42, CCDC43, CCDC47, CCDC59, CCDC63, CCDC93, CCNC, CCNH, CCNJ, CCNK, CCT2, CCT3, CCT4, CCT5, CCT7, CD109, CD2BP2, CD63, CDA, CDC16, CDC20, CDC23, CDC27, CDC37, CDC40, CDC42BPB, CDC45, CDC7, CDIPT, CDK10, CDK14, CDK19, CDK20, CDK5, CDK5RAP1, CDK7, CDK9, CDKAL1, CDO1, CDT1, CENPE, CEP97, CERK, CERT1, CFAP20, CFAP263, CFAP45, CFAP52, CFAP58, CHAC1, CHAC2, CHAF1A, CHAT, CHCHD1, CHD1, CHD4, CHDH, CHEK2, CHMP6, CHMP7, CHRAC1, CHRD, CHRNA7, CHTF18, CIAO2A, CIAO2B, CIAPIN1, CISD2, CLCN7, CLEC16A, CLN3, CLNS1A, CLP1, CLPTM1, CLPX, CLSPN, CLTC, CMPK1, CMTR1, CMTR2, CNEP1R1, CNIH4, CNOT1, CNOT2, CNOT3, CNOT4, CNOT9, CNPY2, CNPY4, CNTROB, COASY, COG1, COG2, COG3, COG5, COG6, COG7, COMMD10, COMMD2, COMMD3, COPA, COPB1, COPS2, COPS3, COPS4, COPS6, COQ10B, COQ3, COQ4, COQ5, COQ7, COQ9, CORIN, CORO7, COX11, COX15, COX16, COX17, COX18, COX5A, COX5B, COX7C, CPA4, CPAP, CPEB1, CPOX, CPSF1, CPSF2, CPSF3, CPSF4, CPTP, CRAMP1, CRBN, CRCP, CREBL2, CRIPT, CRLS1, CRYL1, CSDE1, CSE1L, CSK, CSNK1A1, CSNK2B, CSPG4, CSTF1, CTDNEP1, CTDP1, CTNNAL1, CTNNB1, CTNNBL1, CTSA, CTSB, CTSD, CTSF, CTTNBP2NL, CTU1, CUEDC2, CUL1, CUL2, CUL3, CUTA, CWC22, CWC25, CWF19L1, CXXC1, CYB5A, CYB5D1, CYB5R4, CYC1, CYLD, D2HGDH, DAD1, DALRD3, DAP, DAP3, DARS1, DARS2, DAXX, DAZAP1, DBF4, DBI, DBNL, DBT, DBX1, DCAF1, DCAF10, DCAF11, DCAF13, DCAF5, DCAKD, DCLRE1A, DCP2, DCST1, DCTD, DCTN1, DCTN2, DCTN4, DCTN5, DCUN1D3, DDB1, DDC, DDOST, DDRGK1, DDX1, DDX10, DDX18, DDX31, DDX4, DDX42, DDX46, DDX47, DDX49, DDX51, DDX52, DDX54, DDX55, DDX56, DDX6, DEAF1, DEF8, DEK, DENND4C, DENR, DEPDC5, DERA, DESI2, DET1, DFFA, DFFB, DGAT1, DGCR8, DGKE, DHDDS, DHFR, DHODH, DHPS, DHRS11, DHRS7, DHX15, DHX16, DHX33, DHX35, DHX36, DHX8, DHX9, DIMT1, DIS3, DLD, DLG5, DLST, DMAP1, DNA2, DNAAF10, DNAAF11, DNAH11, DNAI4, DNAI7, DNAJB11, DNAJC1, DNAJC11, DNAJC12, DNAJC17, DNAJC19, DNAJC2, DNAJC22, DNAJC24, DNAJC3, DNAJC7, DNAJC8, DNALI1, DNLZ, DOCK2, DOLK, DONSON, DOP1B, DPAGT1, DPCD, DPEP1, DPH1, DPH2, DPH6, DPH7, DPM1, DPP3, DPY19L1, DPY30, DPYD, DR1, DRC2, DRC3, DRC4, DRC5, DRC8, DRC9, DRG1, DROSHA, DSCC1, DTNBP1, DTWD2, DTYMK, DUOX1, DUS2, DUS3L, DUSP11, DUSP12, DUSP22, DUT, DYNC1H1, DYNLL2, DYNLRB2, DYNLT2B, DYRK1A, DYRK4, EARS2, EBNA1BP2, ECD, ECH1, ECHDC3, ECHS1, ECI1, ECSIT, ECT2, EDC3, EDC4, EDEM2, EDEM3, EDF1, EED, EEF1AKMT1, EEF1AKMT2, EEF1B2, EFHB, EFHC2, EFTUD2, EIF2AK4, EIF2B1, EIF2B2, EIF2B4, EIF2B5, EIF2S1, EIF2S2, EIF3A, EIF3B, EIF3C, EIF3D, EIF3E, EIF3H, EIF3I, EIF3J, EIF3L, EIF4G2, EIF4H, EIF5, EIF5B, EIPR1, ELAC2, ELOA, ELOC, ELOVL6, ELP1, ELP2, ELP3, ELP4, EMC2, EMC4, EMC6, EMG1, EMX2, ENDOG, ENOPH1, ENPEP, EP400, EPHX1, EPRS1, ERCC1, ERCC2, ERCC3, ERCC4, ERCC5, ERGIC3, ERI2, ERMP1, ERP29, ERP44, ESF1, ESS2, ETF1, ETFA, ETFB, ETFDH, ETFRF1, ETHE1, EVI5, EXD2, EXO1, EXOC1, EXOC2, EXOC3, EXOC4, EXOC7, EXOC8, EXOSC1, EXOSC10, EXOSC2, EXOSC3, EXOSC4, EXOSC5, EXOSC7, EXT1, EXT2, EXTL3, FA2H, FAABTP, FAAH, FAF1, FAF2, FAH, FAHD1, FAM135A, FAM50A, FANCI, FARS2, FARSA, FARSB, FASN, FASTKD4, FAT1, FAT4, FBXL14, FBXL15, FBXL16, FBXL2, FBXL4, FBXL6, FBXL7, FBXO28, FBXO45, FBXW5, FCF1, FDX1, FDX2, FDXR, FECH, FEM1B, FEN1, FHOD3, FIBP, FICD, FIG4, FIP1L1, FITM2, FKBP2, FKBP6, FKBP8, FKRP, FLCN, FLII, FLOT1, FMN1, FMN2, FNTA, FNTB, FOXG1, FOXI1, FOXI2, FOXN3, FOXRED1, FPGS, FRG1, FRMD6, FRRS1, FTSJ1, FTSJ3, FUZ, FYRD1, FZD8, FZR1, GABARAP, GABPA, GADD45GIP1, GALE, GALM, GALNT2, GALT, GAPVD1, GAR1, GART, GATAD1, GBA1, GBF1, GCAT, GCC1, GCC2, GCH1, GCLC, GCM2, GCSH, GDAP2, GEMIN5, GEN1, GET3, GFI1, GFM1, GFUS, GGACT, GGH, GGT1, GHITM, GINS1, GINS3, GLCE, GLDC, GLMN, GLO1, GLOD4, GLRX2, GLRX3, GLRX5, GLUD1, GLUL, GLYCTK, GMDS, GMPPA, GMPPB, GMPS, GNAL, GNG13, GNL3L, GNPAT, GNPNAT1, GNRHR, GOLGA2, GOLGA4, GOLGA5, GOLPH3, GORAB, GORASP2, GOSR2, GOT1, GOT2, GPAA1, GPATCH1, GPATCH11, GPATCH4, GPD2, GPHN, GPN1, GPN2, GPN3, GPR158, GPR180, GPS1, GRHPR, GRIN1, GRINA, GRM3, GRPEL1, GRWD1, GRXCR1, GSAP, GSK3B, GSTZ1, GTF2A1, GTF2A2, GTF2E2, GTF2F1, GTF2F2, GTF2H1, GTF2H3, GTF2H4, GTF3C1, GTF3C3, GTPBP1, GTPBP2, GUCY1A1, GUF1, GUK1, GUSB, GXYLT2, H3-3B, HACD3, HACL1, HADHA, HADHB, HAGH, HAT1, HCCS, HCFC1, HDAC3, HDDC3, HDHD2, HDHD3, HDLBP, HEATR1, HEATR3, HEATR6, HECA, HECTD1, HELQ, HERC2, HEXD, HGD, HGH1, HGS, HHAT, HIBADH, HIBCH, HIGD2A, HINFP, HIRA, HLX, HM13, HMX1, HPD, HPGD, HPGDS, HPS1, HPS4, HPS5, HRG, HS2ST1, HSBP1, HSD17B10, HSD17B12, HSD17B4, HSDL1, HSDL2, HSPA5, HSPA9, HSPBP1, HSPD1, HTATSF1, HTRA2, HTT, HUWE1, HYI, HYOU1, ICMT, IDE, IDH1, IDH3A, IDH3B, IDS, IDUA, IER3IP1, IFI30, IFT122, IFT140, IFT38, IFT56, IFT57, IK, IKZF5, ILF2, ILK, IMMT, IMP3, INO80, INO80B, INO80C, INPP1, INSC, INTS10, INTS11, INTS12, INTS2, INTS5, INTS7, INTS8, INTS9, IPMK, IPO13, IPO4, IPO5, IPO9, IQUB, IRAK1, ISCA2, ISY1, ISYNA1, ITFG1, ITPA, IYD, JARID2, JMJD4, JMJD6, KAT5, KAT7, KATNB1, KCMF1, KCNH3, KCNMA1, KCNT1, KCTD9, KDM1A, KDSR, KHK, KIF13A, KIF17, KIF3A, KIFAP3, KLF5, KLHDC3, KLHDC4, KLHL17, KLHL18, KLHL20, KLHL27, KMO, KMT2A, KMT5A, KPNA2, KPNB1, KRI1, KRR1, KSR1, KTI12, KY, LACTB2, LAMA5, LAMC1, LANCL3, LAP3, LARP6, LARP7, LARS2, LASP1, LBX1, LENG8, LETM1, LETMD1, LIAS, LIG3, LIG4, LIN54, LIPE, LIPT1, LIX1L, LLPH, LMAN1, LMLN, LMX1A, LMX1B, LONP1, LPCAT3, LRP11, LRP4, LRPAP1, LRPPRC, LRRC20, LRRC40, LRRC56, LRRC57, LRRFIP2, LRRK1, LSM1, LSM11, LSM12, LSM2, LSM7, LTA4H, LTN1, LTV1, LYPLAL1, LYRM4, LYST, LZTR1, MACO1, MAD2L1, MAD2L2, MAEA, MAN2B1, MANBA, MAP2K4, MAP3K12, MAP3K4, MAPDA, MAPKAP1, MASTL, MAX, MBD5, MBOAT7, MBTPS1, MBTPS2, MCCC1, MCCC2, MCM2, MCM4, MCM5, MCM6, MCM8, MCPH1, MCRS1, MCU, MDH1, MDH2, MDN1, ME3, MEAF6, MED1, MED10, MED11, MED12, MED14, MED15, MED16, MED17, MED18, MED19, MED23, MED24, MED25, MED27, MED28, MED29, MED30, MED31, MED4, MED6, MED7, MED8, MEGF8, MEMO1, MEPCE, METAP2, METTL1, METTL14, METTL9, MEX3B, MFSD1, MFSD11, MFSD6, MFSD8, MGAT1, MGAT3, MGST1, MIB1, MIB2, MICU1, MICU3, MINDY3, MINPP1, MIOS, MIOX, MIPEP, MKLN1, MKS1, MKX, MLEC, MLH1, MLX, MMADHC, MNAT1, MOB4, MOCOS, MOCS2, MOCS3, MOGS, MORN3, MORN4, MORN5, MOV10L1, MOXD1, MPC1, MPC2, MPDU1, MPHOSPH10, MPHOSPH6, MPND, MPP4, MPV17, MPV17L, MPV17L2, MRE11, MRI1, MRM2, MRM3, MROH1, MRPL1, MRPL10, MRPL12, MRPL13, MRPL14, MRPL15, MRPL16, MRPL17, MRPL18, MRPL19, MRPL2, MRPL20, MRPL21, MRPL22, MRPL24, MRPL28, MRPL3, MRPL32, MRPL33, MRPL35, MRPL37, MRPL38, MRPL39, MRPL4, MRPL40, MRPL43, MRPL44, MRPL46, MRPL47, MRPL48, MRPL50, MRPL51, MRPL52, MRPL54, MRPL55, MRPL58, MRPS10, MRPS11, MRPS14, MRPS15, MRPS16, MRPS18B, MRPS18C, MRPS2, MRPS22, MRPS23, MRPS24, MRPS25, MRPS26, MRPS28, MRPS30, MRPS31, MRPS33, MRPS35, MRPS6, MRPS7, MRPS9, MSH2, MSL2, MSMO1, MSS51, MTAP, MTHFD1, MTHFD2, MTHFR, MTHFS, MTHFSD, MTMR12, MTMR6, MTMR9, MTO1, MTPAP, MTPN, MTREX, MTTP, MUC19, MUL1, MUSK, MVD, MYD88, MYLIP, MYNN, MYO5A, MYO6, MYO7A, N4BP2L1, NAA35, NAA50, NAA60, NADSYN1, NAGA, NAGK, NALCN, NANP, NAPG, NAPRT, NARS1, NARS2, NAXD, NAXE, NBEAL1, NBEAL2, NBN, NCAPD2, NCAPG, NCAPH, NCBP2, NCDN, NCKAP1, NCKIPSD, NCLN, NCS1, NDC1, NDOR1, NDUFA12, NDUFA13, NDUFA2, NDUFA5, NDUFA7, NDUFA9, NDUFAB1, NDUFAF1, NDUFAF4, NDUFB10, NDUFB3, NDUFB7, NDUFB9, NDUFS1, NDUFS2, NDUFS3, NDUFS4, NDUFS7, NDUFS8, NDUFV1, NDUFV2, NEDD8, NEK2, NELFA, NELFCD, NEURL3, NEURL4, NF1, NF2, NFS1, NFX1, NFYA, NFYB, NGDN, NGLY1, NHP2, NIP7, NISCH, NIT1, NIT2, NKRF, NKX1-2, NLE1, NLK, NMD3, NME6, NME7, NOB1, NOC2L, NOC3L, NOC4L, NOCT, NOL10, NOL12, NOL6, NOL8, NOL9, NOLC1, NOP10, NOP2, NOP58, NOSIP, NPC1, NPC2, NPEPL1, NPEPPS, NPFFR2, NPHS1, NPRL3, NPY5R, NR2E3, NR6A1, NRBP1, NRDC, NSMCE1, NSMCE2, NSUN4, NSUN5, NSUN7, NT5E, NTAN1, NTAQ1, NTHL1, NUB1, NUBP1, NUDCD1, NUDT14, NUDT18, NUDT19, NUFIP1, NUP107, NUP153, NUP155, NUP160, NUP188, NUP205, NUP214, NUP43, NUP54, NUP58, NUP62, NUP85, NUP88, NUP93, NUP98, NWD1, OAF, OAT, OCIAD1, OGA, OGFOD1, OGG1, OGT, OLA1, OPA3, OPLAH, OPN4, ORC1, ORC2, ORC3, ORC4, ORC5, OSCP1, OSGEP, OSTC, OSTM1, OTUB1, OTUD4, OTUD5, OXSM, P4HB, PA2G4, PABPN1, PACRG, PACS1, PAF1, PAFAH1B1, PAH, PAICS, PAIP1, PALS1, PAM16, PANK4, PARG, PARK7, PARL, PARP16, PARS2, PASK, PAX6, PCDH15, PCF11, PCGF3, PCID2, PCIF1, PCMT1, PCYT2, PDCD10, PDCD11, PDCD2, PDCD6IP, PDCL, PDE12, PDE5A, PDE6D, PDIA5, PDSS2, PDZD11, PEDS1, PELO, PEPD, PEX1, PEX12, PEX13, PEX19, PEX2, PEX5, PFAS, PFDN1, PFDN2, PFDN4, PFDN6, PGAP2, PGAP3, PGGHG, PGGT1B, PGLYRP1, PGM3, PGPEP1, PGRMC1, PHAX, PHC1, PHF10, PHF14, PHF5A, PHGDH, PHKB, PHLPP2, PI4KA, PI4KB, PICK1, PIEZO1, PIF1, PIGA, PIGB, PIGC, PIGG, PIGL, PIGO, PIGQ, PIGT, PIGU, PIGV, PIGW, PIH1D1, PIK3C2A, PIKFYVE, PIN1, PINK1, PISD, PITPNC1, PITRM1, PKMYT1, PLA2G3, PLAA, PLB1, PLCB4, PLEKHM1, PLK1, PLK4, PMPCA, PMPCB, PNISR, PNN, PNPT1, POFUT2, POGLUT1, POLA1, POLA2, POLD1, POLDIP2, POLE, POLE2, POLH, POLI, POLQ, POLR1B, POLR1C, POLR1D, POLR1H, POLR2B, POLR2C, POLR2I, POLR2J, POLR2L, POLR3A, POLR3B, POLR3C, POLR3D, POLR3H, POM121, POMP, POMT2, POP4, POP5, POP7, POR, PORCN, POU6F2, PPAN, PPAT, PPCDC, PPCS, PPIB, PPIF, PPIL1, PPIL2, PPIL4, PPM1L, PPOX, PPP1R11, PPP1R21, PPP1R37, PPP1R3D, PPP1R7, PPP3R1, PPP4R2, PPP5C, PPP6C, PPT1, PPTC7, PPWD1, PRC1, PRCP, PRDM1, PRDX3, PRDX4, PRDX5, PRELID1, PREP, PRIM1, PRKG1, PRKN, PRLHR, PRMT5, PRMT7, PRODH, PRP4K, PRPF18, PRPF19, PRPF3, PRPF31, PRPF38B, PRPF39, PRPF4, PRPF6, PRPF8, PRSS12, PRUNE1, PSAT1, PSENEN, PSMA1, PSMA2, PSMA6, PSMB1, PSMB2, PSMB4, PSMC1, PSMC2, PSMC3, PSMC5, PSMC6, PSMD11, PSMD12, PSMD14, PSMD6, PSMD7, PSMD8, PSMD9, PSME3, PSMG2, PSPH, PTCD1, PTCD3, PTEN, PTER, PTGES2, PTK7, PTOV1, PTPA, PTPMT1, PTPN13, PTPN23, PTPN4, PTPRB, PTS, PUDP, PUF60, PUS1, PWP1, PWP2, PXYLP1, PYM1, QKI, QRSL1, QSER1, QTRT1, RAB10, RAB14, RAB18, RAB21, RAB23, RAB2A, RAB30, RAB3GAP1, RAB3GAP2, RAB43, RABAC1, RABEP1, RABGEF1, RABGGTA, RABGGTB, RACGAP1, RACK1, RAD1, RAD17, RAD50, RAD51, RAD51C, RAD54L, RAD54L2, RAE1, RALBP1, RALGAPA1, RANGAP1, RAP1GDS1, RAPGEF1, RAPGEF4, RAPSN, RARS1, RB1CC1, RBBP4, RBBP5, RBKS, RBM17, RBM18, RBM22, RBM39, RBMX2, RBPJ, RBSN, RBX1, RC3H2, RCC1, RCC2, RCL1, RCN2, RDH13, REM1, RER1, RET, REV3L, REXO2, RFC1, RFC2, RFC5, RFT1, RGN, RGP1, RGS12, RIBC2, RIF1, RINT1, RIOK1, RIOK2, RMND1, RNASEH1, RNASEH2A, RNF10, RNF121, RNF123, RNF146, RNF181, RNF185, RNF220, RNF25, RNF41, RNMT, RNPC3, RO60, ROGDI, ROMO1, RPA2, RPAP1, RPAP3, RPE, RPF1, RPF2, RPIA, RPL18, RPL23, RPL28, RPL35, RPL37A, RPLP2, RPRD2, RPS16, RPS3, RPS5, RPTOR, RPUSD2, RRAS2, RREB1, RRM1, RRM2, RRP15, RRP8, RSBN1, RSF1, RSL1D1, RSPH9, RSRC2, RSU1, RTCA, RTEL1, RTN4IP1, RUNX1, RUVBL2, RWDD1, RWDD4, RYK, SACM1L, SAE1, SALL1, SAMD8, SAMHD1, SAMM50, SAP18, SARDH, SARS2, SART1, SART3, SASS6, SAV1, SBDS, SBNO1, SCAF11, SCAI, SCARB1, SCCPDH, SCFD1, SCG5, SCMH1, SCNN1B, SCO1, SCP2, SCPEP1, SCRIB, SCYL1, SDAD1, SDC3, SDCCAG8, SDHAF2, SDHC, SEC22B, SEC62, SECISBP2, SEL1L, SENP8, SEPSECS, SEPTIN7, SERGEF, SETD4, SETDB1, SF1, SF3A1, SF3A2, SF3A3, SF3B1, SF3B2, SF3B3, SF3B5, SFSWAP, SFXN2, SGPL1, SGSH, SGSM1, SH3BP5L, SH3RF3, SHOC2, SHPRH, SIK3, SIL1, SIRT1, SIRT2, SIRT4, SIRT6, SIRT7, SIX4, SKIC2, SKIC8, SKP1, SKP2, SLBP, SLC12A8, SLC12A9, SLC16A12, SLC16A14, SLC17A5, SLC18A3, SLC24A2, SLC25A1, SLC25A10, SLC25A11, SLC25A17, SLC25A19, SLC25A20, SLC25A21, SLC25A26, SLC25A27, SLC25A29, SLC25A3, SLC25A32, SLC25A42, SLC25A44, SLC25A51, SLC26A11, SLC29A3, SLC30A1, SLC30A7, SLC30A9, SLC31A1, SLC31A2, SLC32A1, SLC33A1, SLC35A2, SLC35A5, SLC35B1, SLC35D2, SLC35F5, SLC35G1, SLC35H1, SLC38A11, SLC39A13, SLC39A7, SLC39A9, SLC3A1, SLC4A1AP, SLC5A7, SLC66A2, SLC6A1, SLC6A4, SLC7A14, SLC7A6OS, SLC7A9, SLC8B1, SLC9A8, SLCO3A1, SLCO4A1, SLK, SLMAP, SLU7, SMAD6, SMARCAD1, SMARCB1, SMARCE1, SMC2, SMC3, SMC4, SMC5, SMC6, SMG5, SMG6, SMN1, SMO, SMPD1, SMS, SMTN, SMU1, SMUG1, SMYD4, SMYD5, SNAI2, SNAP25, SNAP29, SNAPC3, SNF8, SNRK, SNRNP70, SNRPA1, SNRPD1, SNRPD3, SNRPE, SNUPN, SOD2, SON, SORD, SOX8, SPART, SPAST, SPHK2, SPON1, SPON2, SPR, SPTLC1, SPTY2D1, SQOR, SRBD1, SRD5A3, SREK1IP1, SRM, SRP14, SRP68, SRR, SRRD, SRRM1, SRRM2, SRRT, SRSF1, SRSF2, SRSF7, SRXN1, SSB, SSR2, SSRP1, SSU72, ST13, STIM1, STK11IP, STK16, STOM, STOML2, STT3A, STUB1, STX17, STX5, STX6, STX8, STXBP1, SUCLA2, SUCLG1, SUCLG2, SUFU, SUGCT, SUGP1, SUMF1, SUOX, SUPT16H, SUPT3H, SUPT5H, SUPT6H, SUPV3L1, SURF4, SURF6, SUSD2, SUZ12, SVEP1, SVOP, SYAP1, SYF2, SYNJ1, SYS1, SYT12, SYT7, SYVN1, TACO1, TADA1, TADA3, TAF11, TAF12, TAF13, TAF2, TAF4, TAF6, TAF8, TALDO1, TARDBP, TARS1, TASP1, TAX1BP3, TBC1D13, TBC1D19, TBC1D23, TBC1D24, TBC1D5, TBC1D7, TBCB, TBCC, TBCD, TBCEL, TBL3, TBPL1, TBX20, TBX6, TCF25, TCHH, TCP1, TDO2, TDP1, TDRD1, TDRD3, TDRD6, TDRD7, TDRD9, TDRKH, TECPR1, TECPR2, TECR, TEKT2, TELO2, TENT2, TET1, TEX10, TEX2, TEX9, TFB1M, TFIP11, TH, THADA, THG1L, THOC1, THOC5, THOC6, THOC7, TIMELESS, TIMM10, TIMM13, TIMM44, TIMM50, TIMM8B, TIMM9, TJP1, TK2, TLR3, TM2D2, TM2D3, TM9SF3, TM9SF4, TMCO1, TMED3, TMEM115, TMEM131, TMEM134, TMEM135, TMEM147, TMEM165, TMEM167A, TMEM169, TMEM170A, TMEM179, TMEM18, TMEM183A, TMEM186, TMEM209, TMEM214, TMEM222, TMEM223, TMEM26, TMEM35A, TMEM41B, TMEM43, TMEM47, TMEM53, TMEM60, TMEM64, TMEM65, TMEM67, TMEM68, TMEM87A, TMLHE, TMPRSS5, TMTC2, TMTC3, TMX3, TNK2, TNKS, TOGARAM1, TOMM70, TONSL, TOP1, TOP3A, TOP3B, TOPBP1, TOPORS, TPP2, TPR, TRABD, TRAF6, TRAIP, TRAPPC12, TRAPPC2L, TRAPPC3, TRAPPC4, TRAPPC5, TRAPPC6B, TRAPPC9, TRDMT1, TRIAP1, TRIM45, TRIM71, TRIO, TRIP13, TRMT10A, TRMT10C, TRMT13, TRMT5, TRMT6, TRMT61A, TRNAU1AP, TRPA1, TRPT1, TRUB2, TSC1, TSC2, TSC22D4, TSEN2, TSFM, TSG101, TSLIG1, TSN, TSPAN18, TSPAN33, TSPO, TSR1, TSTD1, TTC12, TTC14, TTC27, TTC28, TTC36, TTC4, TTC7A, TTC8, TTF2, TTLL1, TTLL12, TTLL13, TTLL4, TTPAL, TUBGCP2, TUBGCP3, TUBGCP4, TUFM, TWSG1, TXN2, TXNDC15, TXNDC5, TXNDC9, TXNL1, TXNL4A, TXNRD2, TYMS, U2AF2, UBA3, UBA5, UBASH3B, UBE2C, UBE2G1, UBE2G2, UBE2H, UBE2J2, UBE2K, UBE2M, UBE2O, UBE2W, UBE3C, UBE4A, UBE4B, UBIAD1, UBL3, UBLCP1, UBR4, UBR5, UBR7, UBXN1, UBXN4, UBXN6, UBXN7, UCHL5, UCKL1, UFC1, UFD1, UGCG, UGDH, UGP2, UMPS, UNC13D, UNCX, UPB1, UPRT, UQCC1, UQCRC2, UQCRQ, URM1, USE1, USP10, USP14, USP34, USP36, USP38, USP43, USP6NL, USP7, UTP15, UTP18, UTP20, UTP3, UTP4, UTP6, UXS1, VAC14, VAMP7, VARS1, VBP1, VCL, VCP, VEPH1, VMA12, VPS16, VPS18, VPS25, VPS26B, VPS26C, VPS28, VPS29, VPS33A, VPS35, VPS37A, VPS39, VPS50, VPS52, VPS53, VPS72, VPS8, VTI1A, WAC, WARS1, WARS2, WBP11, WBP2, WBP4, WDFY2, WDFY3, WDHD1, WDR1, WDR18, WDR19, WDR26, WDR3, WDR33, WDR35, WDR36, WDR37, WDR4, WDR43, WDR48, WDR5, WDR55, WDR59, WDR7, WDR70, WDR74, WDR82, WDR91, WDTC1, WFS1, WLS, WNT4, WRN, WTAP, WWOX, XDH, XPA, XPO1, XPO5, XPO6, XPR1, XRCC3, XRCC5, XRN1, XRN2, XYLB, YARS1, YARS2, YEATS2, YEATS4, YME1L1, YOD1, YPEL5, YRDC, YTHDC2, YY1, ZC3H15, ZC4H2, ZCCHC10, ZCCHC8, ZDHHC17, ZDHHC23, ZDHHC24, ZER1, ZFR, ZFTRAF1, ZFYVE16, ZFYVE19, ZFYVE28, ZMAT2, ZMAT5, ZMPSTE24, ZMYND10, ZMYND11, ZMYND8, ZNFX1, ZNHIT1, ZW10

Column: pgen.1007688.s010.xls-HITPRIMARY_PHENOTYP_csv-Unnamed_7
Caption: to the larval mouth hook and distant foci of GFP-labelled eye disc epithelial cells (**S2 Table**)  Drosophila primary hits.Invasion phenotypes were noted as appearance of GFP labeled tumor cells on mouth-hooks (MH) of the arrested larval progeny (MH INVASION yes /no (Y/N)) or “metastatic” foci throughout the larval body (FOCI yes/no (Y/N)). Additional observations were noted in the separate column (ADD.REMARKS). The CG identifiers and gene symbols (http://flybase.org/) are shown corresponding to all identified primary Drosophila hit transformant lines (TRANSFORMANT_ID) and corresponding construct identifiers (CONSTRUCT_ID). The CG identifier, S19 scores, number of CAN Repeats and number of Off Targets genes are indicated. Only hits with an S19 score ≥ 0.8 and CAN repeats ≤ 6 were considered candidate genes. The gene symbols for human and mouse seed orthologs (HOMSA, MUSMU) and human and mouse inparalog orthologs (HOMSA-INP, MUSMU-INP) are also shown.(XLS)  Click here for additional data file
Genes (600): AADAT, AAR2, ABCA3, ABCB7, ABCD2, ABHD12, ABHD3, ACBD3, ACER2, ACTL6B, ACTN1, ACYP1, ADD1, ADHFE1, ADI1, ADISSP, ADK, ADO, ADRA1A, AFG3L2, AGAP1, AGK, AGL, AGPS, AHCY, AKAP13, AKR1B1, ALDH4A1, ALDOA, ALG9, ALS2, AMD1, ANAPC7, ANKRD49, AP1B1, AP1G1, AP1M1, AP2M1, ARF6, ARGLU1, ARHGAP17, ARIH1, ARL5B, ARL6IP5, ARPC2, ARV1, ASCC2, ASCL1, ASL, ASRGL1, ATF7IP, ATG7, ATG9A, ATOSA, ATP6V0A1, ATP7A, ATXN2, ATXN7L3, AUH, B4GALT7, B9D2, BAG2, BBS4, BBS9, BBX, BCAS2, BCAT1, BCORL1, BICC1, BICD1, BLOC1S1, BLVRB, BMP2K, BNIP2, BRD7, BRSK1, BTBD10, BTBD3, BTF3L4, BUB1, BUB3, BUD23, C3orf38, C5orf22, CAPN9, CARHSP1, CASP7, CCDC174, CCDC22, CCDC43, CCND2, CCNG2, CCNH, CDA, CDIP1, CDK14, CDK5, CDKAL1, CDO1, CEP104, CEP135, CFAP52, CHAT, CHD2, CHIC2, CHKB, CHLSN, CHRD, CHTF18, CIB2, CLINT1, CLNS1A, CLP1, CLSTN2, CLTC, CLXN, CNEP1R1, CNTNAP2, CNTROB, COA5, COG2, COLEC11, COPG1, COPS3, CORIN, COX5B, CPOX, CPSF2, CRIPT, CRY2, CS, CSPG4, CTNNA2, CTNNBL1, CTSF, CUL2, CWF19L1, CYB5A, CYB5R3, CYP3A4, DAB2, DARS1, DBT, DCAF1, DCC, DCTN2, DCTN4, DCTN5, DCUN1D4, DDX1, DDX31, DDX46, DEAF1, DGKE, DHH, DHRS7, DIP2C, DNAH7, DNAJC8, DNAL1, DPEP1, DPM1, DPYD, DRC1, DSCAML1, DUS2, DUSP7, DYNLRB2, DYNLT5, ECH1, ECI1, ECPAS, EFHD1, EIF1, EIF2B1, EIF2B5, EIF4EBP2, ELMO1, ELOB, ELOVL6, EMC2, EMC7, EPB41L3, EPB41L4A, EPC1, EPS15L1, ERI2, ERMP1, ERP29, ETFA, EVI5L, EXOC4, FAM13C, FAM151B, FAM193A, FAM50A, FASTKD4, FDX1, FDXR, FHOD3, FITM2, FKBP6, FLCN, FOXB1, FRRS1, FUZ, GABARAP, GAK, GALNT1, GBF1, GCAT, GCC1, GEMIN5, GFM1, GINS1, GIPC1, GLOD4, GMPPA, GNG13, GPI, GPR158, GSTZ1, GTF2A1, GTF3A, GUCY2F, H1-5, HDLBP, HEATR3, HECA, HIBCH, HIP1R, HMCES, HMGCL, HNRNPL, HPS4, HSD17B4, HSPA4L, HTRA2, HTT, HUWE1, IBA57, IFT122, IGSF9, IKZF5, ILF2, ING2, INTS10, INTS11, IPO13, IPO5, ITPR1, KANSL3, KAT7, KAZN, KCNH5, KCNJ12, KCNMA1, KCNT2, KIAA0319, KIF16B, KIF3A, KLHDC4, KPNA3, LAMP1, LAMTOR4, LRP11, LRRC20, LRRN2, LTAP1, LTN1, LUC7L, MAF, MAP2K4, MBD2, MBD5, MBOAT2, MCC, MCMBP, MCPH1, MEF2A, MEGF8, METTL18, MFF, MKLN1, MKNK2, MLX, MNAT1, MOGAT2, MON1A, MORN3, MOV10L1, MPDZ, MPHOSPH6, MPV17, MRGBP, MROH1, MRPL10, MRPL16, MRPL19, MRPL21, MRPL22, MRPL28, MRPL33, MRPL50, MRPL54, MRPS15, MRPS26, MRPS28, MSL1, MSL3, MTAP, MTF2, MTMR10, MTPN, MTTP, MUSK, MYH10, MYLIP, MYO7A, NAA50, NAP1L1, NCAM2, NDUFA2, NEGR1, NEUROG2, NF2, NFS1, NGDN, NHP2, NME7, NOC3L, NOCT, NOS1, NPRL3, NR4A2, NRCAM, NRXN3, NTAQ1, NUP205, OCIAD1, OGG1, OSBPL8, OXCT1, PA2G4, PABIR1, PACSIN2, PAH, PALS1, PANK4, PAPOLA, PATL1, PAX3, PAX6, PBX1, PCBP3, PCDH15, PCF11, PCGF3, PCK2, PCYT2, PDE1C, PDSS2, PDZD8, PEX11G, PGGHG, PGGT1B, PGM1, PGM3, PHAF1, PHLDB1, PI4KB, PIGU, PIKFYVE, PITRM1, PIWIL1, PLA2G12A, PLAA, PLD2, PLD3, PLEKHH2, PLG, PLIN3, PLK4, PLXDC2, PNN, POFUT2, POLQ, PORCN, PPCDC, PPEF2, PPIL2, PPM1B, PPM1E, PPP3CA, PPP4R3A, PPP6R1, PRDX4, PRDX5, PRKAR2A, PRKCD, PRMT5, PRPS1, PSEN2, PSMC2, PSMD9, PTGDR, PTK2, PTPN4, PTRHD1, QRSL1, RAB14, RAB3GAP2, RAB4A, RAB8A, RANBP2, RAPH1, RASSF9, RBM22, RBM42, REEP2, RER1, RGN, RIC8B, RINT1, RNF115, RNF13, RNF181, ROBO2, RPIA, RPL36AL, RPLP1, RPP25L, RPS3A, RSBN1, RTCB, RUFY3, RXRA, SACM1L, SAMHD1, SARDH, SARS2, SASS6, SBK1, SCAI, SCMH1, SCO1, SCYL1, SEC14L1, SEC14L2, SELENBP1, SERHL2, SETDB1, SF3B1, SFSWAP, SGCD, SGPL1, SGSH, SH3GL1, SIK2, SLC18A3, SLC25A11, SLC25A15, SLC25A25, SLC35A2, SLC5A7, SLC66A3, SLU7, SMC3, SMC6, SMG6, SMPDL3B, SMU1, SNAP29, SNRK, SNTB1, SPAG9, SPCS3, SPRED1, SPRTN, SRCAP, SREBF1, SRSF2, SSBP3, STARD3, STMN1, STX17, SUCLG2, SUSD2, SVIP, SYT12, TACR3, TAF10, TAF12, TAF8, TAOK1, TARS1, TBC1D22B, TBCC, TBK1, TBX20, TCAIM, TCF25, TCF7L2, TEC, TECPR2, TFAP2A, TFAP4, TFB1M, THOC5, TIMP2, TK2, TLE3, TM9SF3, TMEM167A, TMEM179, TMEM18, TMEM184B, TMEM185B, TMEM198, TMEM214, TMEM222, TMEM43, TMEM47, TMEM53, TMEM64, TMPRSS15, TMTC2, TNK2, TNPO1, TNS3, TONSL, TOX, TRA2A, TRAPPC11, TRAPPC4, TRAPPC6B, TRIM3, TRMT44, TRMT6, TRPT1, TSC2, TSHZ3, TSN, TSPAN6, TTC7B, TTN, TUBGCP2, TYMS, UBA52, UBASH3B, UBE2A, UBE2G1, UBE2L3, UBE2R2, UBE4A, UBLCP1, UBQLN1, UBR2, UBXN1, UBXN6, UBXN7, UFC1, UGT2B4, UNC5B, USH1G, USP12, USP14, USP20, VAMP2, VAMP7, VAV2, VEGFC, VPS13D, VPS25, VPS29, VPS33A, VPS35L, WARS2, WDHD1, WDR55, WDR70, WDR91, WNT4, WTIP, WWOX, XDH, XPR1, YME1L1, YPEL5, ZDHHC3, ZFR2, ZMAT5, ZMPSTE24, ZMYM4, ZNF207, ZNF423, ZNF800, ZNFX1, ZNHIT1, ZW10

Column: pgen.1007688.s010.xls-HITPRIMARY_PHENOTYP_csv-Unnamed_8
Genes (561): AADAT, ABCA3, ABCB7, ABCD2, ABHD12, ABHD3, ACBD3, ACER2, ACTL6B, ACTN1, ACYP1, ADD1, ADHFE1, ADI1, ADK, ADO, ADRA1A, AFG3L2, AGAP1, AGK, AGL, AGPS, AHCY, ALDH4A1, ALDOA, ALG9, ALS2, AMD1, ANAPC7, ANKRD49, AP1B1, AP1G1, AP1M1, AP2M1, APBB1IP, ARF6, ARHGEF18, ARIH1, ARL5B, ARL6IP5, ARMC5, ARMC7, ARPC2, ARV1, ASCC2, ASL, ASRGL1, ATG7, ATG9B, ATOH8, ATP6V0A1, ATP7A, ATXN2, AUH, B4GALT7, B9D2, BAG2, BBS4, BBS9, BBX, BCAS2, BCAT1, BICC1, BICD1, BLOC1S1, BLVRB, BMP2K, BOD1, BRD7, BRSK1, BSCL2, BTBD10, BTBD3, BTF3L4, BUB1, BUB3, BUD23, CAPN9, CARHSP1, CCDC22, CCDC43, CCND2, CCNG2, CCNH, CDA, CDK14, CDK20, CDK5, CDKAL1, CDO1, CEP135, CFAP52, CHAT, CHD1, CHIC2, CHKA, CHRD, CHTF18, CIB2, CLNS1A, CLP1, CLSTN2, CLTC, CLXN, CNEP1R1, CNTNAP2, CNTROB, COG2, COLEC11, COPG1, COPS3, CORIN, CORO1B, COX5B, COX6A1, CPOX, CPSF2, CRIPT, CRY2, CS, CSPG4, CTNNA2, CTNNBL1, CTSF, CUL2, CWF19L1, CYB5A, CYB5R3, DAB2, DARS1, DAXX, DBT, DCAF1, DCC, DCTN2, DCTN4, DCTN5, DCUN1D4, DDX1, DDX31, DDX46, DEAF1, DGKE, DHH, DHRS7, DIP2A, DNAJC8, DPEP1, DPM1, DPYD, DSCAM, DTNB, DUS2, DUSP9, DYNLRB2, DYNLT2B, ECH1, ECI1, EFHD2, EHMT2, EIF1, EIF2B1, EIF2B5, EIF4EBP2, ELMO1, ELOB, ELOVL6, EMC2, ENSA, EP400, EPB41L1, EPB41L4A, EPC1, EPS15L1, ERI2, ERMP1, ERP29, ETFA, EVI5, EXOC4, FAM13C, FAM151B, FAM50A, FASTKD4, FAT1, FBLIM1, FDX1, FDXR, FHOD3, FITM2, FKBP6, FLCN, FOXB1, FRRS1, FUZ, GABARAP, GAK, GALNT1, GALT, GBF1, GCAT, GCC1, GEMIN5, GFM1, GINS1, GIPC1, GLOD4, GMPPA, GNG13, GOLGA4, GPR139, GPR158, GSTZ1, GTF2A1, GUCY2F, H1-5, H3-3B, HDLBP, HEATR3, HECA, HHEX, HIBCH, HIP1R, HMGCLL1, HNRNPL, HPS4, HSD17B4, HSPA4, HTRA2, HTT, HUWE1, IFT122, IGSF9, IKZF5, ILF2, ING1, INTS10, INTS11, IPO13, IPO5, ITPR1, KAT7, KCNH5, KCNJ12, KCNMA1, KCNT1, KIF3A, KLHDC4, KPNA3, LAMP1, LMX1A, LRP11, LRRC20, LTN1, LUC7L, MAF, MAP2K4, MBD2, MBD5, MBOAT2, MCPH1, MEF2C, MEGF8, MFF, MKLN1, MKNK1, MLX, MMADHC, MNAT1, MOGAT2, MON1A, MOV10L1, MPDZ, MPHOSPH6, MPV17, MROH1, MRPL10, MRPL16, MRPL19, MRPL21, MRPL22, MRPL28, MRPL33, MRPL50, MRPL54, MRPS15, MRPS16, MRPS26, MRPS28, MRPS6, MSL3, MTAP, MTF2, MTMR12, MTPN, MTTP, MUSK, MYH10, MYLIP, MYO7A, NAA50, NAP1L1, NCAM2, NDUFA2, NF2, NFS1, NGDN, NHP2, NME7, NOC3L, NOCT, NOS1, NPRL3, NR4A2, NRCAM, NRXN1, NTAQ1, NUP205, OCIAD1, OGG1, OSBPL8, OXCT1, PA2G4, PABIR1, PACSIN2, PAH, PALS1, PANK4, PAPOLG, PARK7, PARP16, PATL1, PAX6, PAX7, PBX1, PCBP3, PCDH15, PCF11, PCGF3, PCYT2, PDE1C, PDSS2, PGGHG, PGGT1B, PGM2, PGM3, PHF7, PHLDB2, PI16, PI4KB, PIGQ, PIGU, PIK3C2A, PIKFYVE, PITRM1, PIWIL1, PLA2G12A, PLAA, PLD2, PLD3, PLEKHH2, PLK4, PLXDC2, PNN, POFUT2, POLQ, PORCN, PPCDC, PPIL2, PPM1B, PPM1E, PPP3CA, PPP4R3A, PPP6R2, PRDX4, PRDX5, PRKAR2A, PRKCD, PRMT5, PRPS1, PSEN1, PSMC2, PSMD9, PTGDR, PTK2, PTPN4, QRSL1, RAB14, RAB3GAP2, RAB4A, RAB8A, RAB9B, RASSF10, RBM22, REEP2, RER1, RGN, RIC8B, RINT1, RNF115, RNF13, RNF181, ROBO2, RPIA, RPL10L, RPLP1, RPS3A, RPSA, RSBN1, RUFY3, RXRA, SACM1L, SAMHD1, SARDH, SARS2, SASS6, SBK1, SCAI, SCMH1, SCO1, SCYL1, SEC14L1, SEC14L2, SETDB1, SF3B1, SFSWAP, SGCD, SGPL1, SGSH, SH3GL3, SIK2, SLC18A3, SLC25A11, SLC25A15, SLC25A25, SLC25A51, SLC31A2, SLC35A2, SLC35A5, SLC5A7, SLC66A3, SLU7, SMC3, SMC6, SMG6, SMPDL3B, SMU1, SNAP29, SNRK, SNTB1, SPAG9, SPCS3, SPRED1, SREBF1, SRSF2, SSBP3, STARD3, STMN1, STX17, SUCLG2, SUSD2, SYT12, TACR3, TAF10, TAF12, TAF8, TAOK1, TARS1, TBC1D22B, TBCC, TBK1, TCF25, TCF7L2, TEC, TECPR2, TFB1M, THOC5, TIMP2, TK2, TLE4, TM9SF3, TMA7, TMEM167A, TMEM179, TMEM18, TMEM183A, TMEM184B, TMEM185B, TMEM198, TMEM214, TMEM222, TMEM43, TMEM47, TMEM53, TMEM64, TMTC2, TNK2, TNPO1, TNS2, TONSL, TOX3, TRA2A, TRAPPC4, TRAPPC6B, TRIM3, TRMT6, TRPT1, TSC2, TSHZ2, TSN, TSPAN6, TTC7A, TUBGCP2, TYMS, UBASH3B, UBE2A, UBE2G1, UBE2L3, UBE2R2, UBE4A, UBLCP1, UBQLN1, UBR2, UBXN1, UBXN6, UBXN7, UFC1, UNC5B, USH1G, USP12, USP14, USP20, VAMP2, VAMP7, VAV2, VEGFC, VPS25, VPS29, VPS33A, WARS2, WDHD1, WDR55, WDR70, WDR91, WNT4, WTIP, WWOX, XDH, XPR1, YME1L1, YPEL5, ZCCHC2, ZDHHC3, ZFR, ZMAT5, ZMPSTE24, ZMYM4, ZNF423, ZNFX1, ZNHIT1, ZW10
